Gene lists read by software from the paper's tables and supplementary files (Rummagene). Names were converted to human gene symbols, whatever the organism studied; row order is not kept.

Genes (5): RPS15 RPS16 RPS17 RPS18 RPS19
Column: ADMA-38-e12950-s001.pdf-5-Unnamed_6

Paper: PMC13568856
